Paper: PMC11372596
Source: Rummagene, which extracts columns of genes from supplementary tables. Genes are given as human symbols even where the study used another organism, and not in the table's order.

Column: BLOODA_ADV-2023-011594-mmc1.pdf-4-Unnamed_3
Genes (17): CCR7, PTPRC, ICOS, BTLA, TNFRSF14, CD274, CTLA4, CD226, FOXP3, CD69, CD44, CD27, CD28, TIGIT, IL7R, FAS, B3GAT1
